Paper: PMC8611784
Gene lists read by software from the paper's tables and supplementary files (Rummagene). Names were converted to human gene symbols, whatever the organism studied; row order is not kept.

Column: CNS-27-1483-s002.xls-non-silent_mutations_in_GBM_WES-Gene_refGene
Caption: (missense, nonsense, and splicing‐site changing) and 80 were indels in the coding regions (Data **S1**)  Data S1  Click here for additional data file
Genes (388): ABCB1 ABCC6 ABR ADAM15 ADAM28 ADAM29 ADAMTS13 ADAMTSL5 ADGRE2 AFF1 AFG2A AIRIM AKAP6 ALDH6A1 ANK1 ANKDD1A ANKLE2 APOA5 AQP3 ARHGEF18 ARID5B ASXL3 ATAD5 ATG2A ATP10D ATXN7L2 B4GALT2 BAIAP2 BANK1 BICRA BMX BRF1 BTNL3 C11orf16 C12orf42 C14orf119 C22orf23 CACNB1 CAMKK1 CAMTA1 CAPN5 CARNS1 CASQ2 CATSPERG CBX1 CC2D1B CCDC183 CCDC30 CCDC88A CCKBR CCNDBP1 CD248 CD68 CDC27 CENPE CENPF CFAP210 CFAP74 CFP CGREF1 CHAD CHD9 CHERP CHRDL2 CHST15 CIMIP2C CLN3 CLVS1 CNGA4 CNN2 COASY COMP CPNE1 CPT1C CRYGB CTCF CYB5A CYFIP2 DAGLA DAW1 DCUN1D4 DCX DDX24 DDX39A DDX52 DDX54 DENND3 DGAT1 DGAT2L6 DGKZ DHX38 DISC1 DNAAF8 DNAAF9 DNAH17 DNAH6 DNAH8 DNHD1 DNMT3B DROSHA DSG3 DTWD2 DYNC2H1 EIF4G3 ELAPOR1 ELF3 ELN EML5 ENG ETFA ETS2 EXTL3 FAM114A2 FAM193A FBN2 FBRS FBXL3 FES FFAR2 FGD1 FHDC1 FLG FLG2 FOXB1 FOXE3 FRAS1 FZR1 GBP3 GDF10 GLB1L2 GMIP GOLGA3 GPRC5D GRIK1 GTPBP1 GZMH H2BW2 HAAO HAPLN4 HAUS4 HEG1 HERC4 HIC1 HIF3A HIGD2B HIKESHI HJURP HKDC1 HOMEZ HOXB4 HS3ST2 HSPA4 HTR3C IFT20 IGF2R IGSF21 IGSF22 IK IL17RB IL2RA IMPA2 INTS5 ITGB7 ITIH6 IWS1 JMY JRK KASH5 KCNA7 KCNC2 KDM4A KIF3B KIN KLK9 KMT2D KRT9 KSR2 L3MBTL1 LACRT LAMA1 LAMC2 LEMD3 LHX1 LIMD1 LIMK1 LINGO2 LIPA LRRTM2 LTBR MAF MAP7D1 MED12 MEIS3 METAP1 MFSD6L MGAM2 MIA3 MIEF1 MIGA2 MMP9 MPDU1 MRFAP1L1 MTMR14 MUC16 MUC17 MXRA7 MYBBP1A MYO15A MYO9B N4BP3 NADK NAV2 NBEAL2 NCOR2 NCR1 NEIL2 NEXMIF NF1 NFAT5 NIBAN1 NKX6-3 NLGN1 NLRP12 NOLC1 NOP9 NPHP3 NPM3 NRAP NSMF NSUN2 NUP205 NYAP2 OBSCN OR10G9 OR1L3 OR2L3 OR5H1 OR6C76 OR7D2 OSBPL5 OTOF OTOG OTUD7B P2RX2 PABPC1 PCDHA3 PCK1 PCK2 PCLO PCSK5 PDIA2 PDLIM2 PEAR1 PEBP1 PHF21B PHKG2 PIDD1 PKN2 PKN3 PKP1 PLEKHB2 PLEKHG1 POU2F3 PPM1G PPP1R15A PPP1R17 PRDM8 PRKCQ PROKR2 PRX PSD PSMC1 PTPRF PXDNL RAB3D RAB3GAP2 RAP1GAP RASAL1 RASGRP4 RBL1 RBM47 RECQL4 REEP4 REG3A RGMB RIC8A RNF113B RNF123 RP1L1 RSAD1 SASH1 SATB1 SCARB2 SCNN1G SEMA3E SEMA4B SEMA5A SESN1 SHROOM2 SIGLEC1 SIM2 SIRT3 SLC14A2 SLC22A23 SLC2A3 SLC36A2 SLC3A2 SLC4A11 SLC4A2 SLC4A8 SLC6A12 SLC6A2 SLCO1A2 SLFN12 SNX13 SNX29 SON SPEG SPTBN4 SPTBN5 SRCAP SRMS STAB2 STK11IP SYAP1 SYBU TAF6L TASOR2 TBC1D10A TBXA2R TCAIM TET3 TFAP2D TFCP2 THSD7B TLE3 TMC5 TMC6 TMEM132A TMEM132D TMEM132E TMEM163 TP53 TPR TRIM33 TRIOBP TRPC4 TRRAP TSHZ1 TSPAN17 TTN TYK2 U2AF1L4 UBQLN4 UBXN11 USH1C USH2A USHBP1 USP11 USP19 USP44 VCL VWDE WBP2NL WDR33 WDR87 WIPF3 WNK3 WSB1 XAF1 XPR1 ZBTB4 ZCCHC9 ZDBF2 ZFHX3 ZFP37 ZFP62 ZNF12 ZNF16 ZNF195 ZNF214 ZNF215 ZNF423 ZNF548 ZNF584 ZNF710 ZNF880 ZSWIM8

Column: CNS-27-1483-s002.xls-somatic_mutations_in_SGS_WES-Gene_refGene
Caption: (missense, nonsense, and splicing‐site changing) and 80 were indels in the coding regions (Data **S1**)  Data S1  Click here for additional data file
Genes (873): A1BG ABCA13 ABCB1 ABCB5 ABCC12 ABCC4 ABLIM3 ABO ABTB3 ACAA2 ACAP2 ACAP3 ACER2 ACO1 ACOT11 ACSM6 ACTG2 ACTL6A ACTN1 ACTN2 ACTR8 ADAM28 ADAM29 ADAMTS15 ADAMTS9 ADAR ADCY10 ADGRB1 ADGRE3 ADGRF3 AGAP2 AGO3 AHNAK AIG1 AK2 AKNAD1 ALDH1L2 ALDOB ALG13 ALG9 ALOX5AP ALPK2 AMMECR1L ANKAR ANKRD10 ANKRD44 ANO1 ANO2 AP5Z1 APAF1 APEH APLP1 APOB APOL4 APOL5 APP ARAF ARAP3 ARHGAP4 ARHGAP44 ARHGEF10 ARHGEF10L ARHGEF4 ARHGEF7 ARMC5 ARMCX2 ART3 ASAP2 ASPRV1 ATAD5 ATF6 ATG2A ATG7 ATG9A ATP2A3 ATP2C2 ATP6V0D1 ATP8A2 ATP8B4 ATP9A ATR AVPR1A AWAT1 B3GNT3 B4GALNT3 B4GALT4 BAIAP2L1 BEST1 BHLHE40 BKGD BLM BMP4 BMPR2 BRD1 BTN3A3 C16orf96 C1orf167 C4orf51 C9 CACNA1B CALD1 CAMSAP3 CANT1 CAPN14 CAPRIN1 CAPZA1 CAPZB CARD18 CARMIL1 CASK CC2D1B CCDC102A CCDC12 CCDC22 CCDC9 CCKAR CCNA1 CCNL2 CCPG1 CCT7 CD109 CD1B CD276 CD55 CDC14A CDC5L CDH13 CDH2 CDH23 CDHR1 CDK15 CDKAL1 CEACAM6 CELSR3 CEP170B CEP290 CEP70 CEP72 CFAP276 CFAP74 CFP CFTR CGNL1 CHD4 CHD6 CHMP1A CLEC12A CLEC3A CLMN CLTC CMBL CNKSR2 CNTN2 COG5 COL11A1 COL15A1 COL25A1 COL26A1 COL4A1 COL4A3 COL6A1 COL6A2 COL9A2 COPG2 COQ4 COX10 COX18 COXFA4L3 CPSF7 CPT1A CR2 CRCP CREB3L1 CRHBP CRISPLD2 CRLS1 CSMD3 CSNK2A1 CTC1 CTIF CTNNA2 CTTNBP2 CWC27 CXXC1 CYB5R1 CYP2E1 CYP46A1 CYTH3 D2HGDH DAGLA DAP3 DARS2 DCAKD DCPH1 DCX DENND4C DGAT2L6 DGKB DGKG DGKZ DHRS7 DHX36 DHX37 DIP2B DISP3 DLC1 DLGAP2 DMXL1 DNAAF9 DNAH11 DNAH14 DNAI4 DNAJB6 DNAJC14 DNAJC16 DNMT3B DNTTIP2 DOCK4 DPP6 DPY19L4 DRAM2 DRC1 DUS4L DYNC1H1 E2F4 EBF4 EEPD1 EFCAB5 EFEMP2 EIF2B2 EIF2D ELAPOR1 ELOVL4 EMILIN2 EML3 EN2 ENO2 ENPP5 ENTPD6 EP400 EPHA6 EPHB4 EPHB6 EPS15 ERCC4 ERICH3 EVI5 EWSR1 FAAP20 FADS3 FAM178B FAM20A FAM219A FAM3C FANCA FBL FBN1 FBN3 FBXO10 FBXO36 FBXO42 FCMR FCRL1 FGB FGD1 FGF13 FGFR1 FHIP1B FIRRM FLNB FLNC FLT3LG FMNL1 FN1 FNDC3B FNIP2 FOSL1 FOXA2 FRMPD3 FRY FSTL1 FTHL17 FTSJ3 FUBP1 FUCA2 FUT3 FYB2 G6PC1 GABBR2 GABRA6 GABRB1 GALNTL6 GBE1 GCC2 GCN1 GFI1 GFM1 GFRA1 GFRA2 GHRHR GIMAP8 GLOD4 GLT1D1 GLT8D2 GNB2 GPR158 GPR63 GRAMD1A GRIFIN GRK4 GRM5 GRM7 GRM8 GTF3C2 GTF3C4 GUCA2A GUF1 GZMH H2AC7 H2BC12 H3C4 HADH HCN4 HDAC10 HID1 HIF1A HIF3A HINT1 HK1 HK2 HMCN2 HNRNPA0 HNRNPR HOMEZ HRG HSD11B1L HSD17B14 HSF4 HSPG2 HTR2C HTRA1 HUWE1 IARS2 IDI1 IFNLR1 IFT81 IGFBP3 IGFN1 IGSF1 IGSF22 IGSF9B IKZF2 IL16 IL1R1 IL27RA IL4R ILF2 IMPA2 IMPG1 INPP4A INPP5B INPP5D IPO8 IPO9 ISM1 ISM2 ITGA6 ITPKC ITPR3 IZUMO1 JAG1 JHY JMY JPH3 JPT1 KANSL3 KAT8 KCNC2 KCNK1 KCNQ4 KIAA0513 KIF12 KIF16B KIF21A KIF26B KISS1R KIZ KLB KLC1 KLHL17 KLHL7 KMT2C KMT5C KRT76 KRT82 KRT9 KRTAP4-6 KSR2 KY LACRT LAD1 LAMA1 LAMA2 LAMA5 LAMC3 LANCL1 LANCL2 LDLRAD4 LHX4 LMOD1 LMTK1 LMX1A LRFN2 LRIG2 LRP1 LRP1B LRRC2 LRRC23 LRRFIP1 LRRK1 LRTOMT LTBP2 MAB21L4 MAD1L1 MAD2L2 MAGED1 MAGED2 MAGEE1 MAGI1 MALSU1 MAN1B1 MAP2K3 MAP3K21 MAST2 MAST4 MCM4 MCOLN2 MCRIP1 MDN1 MED24 MEX3D MFAP1 MGAM MGAM2 MIA2 MIB2 MICALL1 MICALL2 MLPH MMP8 MMS22L MNAT1 MORC3 MORN3 MRC2 MROH2A MROH9 MRPL10 MRRF MRS2 MS4A6A MTERF4 MTR MTSS1 MTUS2 MUC16 MUC17 MUC19 MUC5B MVP MXD4 MYH10 MYH3 MYO15A MYO1B MYO1F MYO5C MYO7B MYOM3 MYRFL MYT1 NASP NBAS NBEAL1 NBN NCAPD3 NCBP3 NCKAP1 NCLN NCOA2 NCOA6 NDUFS3 NEMF NEO1 NF1 NF2 NFATC3 NFXL1 NGEF NIPAL2 NLRP1 NLRP6 NMT1 NOC2L NOL8 NOP9 NOTCH1 NOTCH3 NPAS3 NPC1 NPC1L1 NR0B1 NR1I2 NRCAM NRXN3 NSD1 NSD2 NUDT10 NUP160 NUP205 NUP210L ODF2L OGDH OR1L1 OR2A12 OR2L3 OR4C45 OR51B5 OR5H1 OR8H1 ORC3 OS9 OSGIN2 OTOA OTOGL P2RX2 P2RX3 P2RY12 PABPC1 PADI4 PAH PALD1 PARP1 PASD1 PAX7 PCDHB2 PCGF6 PCLO PCSK2 PCSK5 PCYT2 PDE2A PDILT PDLIM3 PDPR PDS5A PEG10 PEX10 PFKP PFN2 PGAP1 PHACTR2 PHF13 PI4KA PIKFYVE PIM1 PKD1L2 PKHD1 PKP2 PLA2G6 PLCD1 PLCG1 PLCG2 PLCH2 PLEKHA6 PLEKHA8 PLEKHG5 PLEKHM2 PLIN1 PLXNA3 PMM1 PNPLA7 POLA1 POLD1 POLE POLQ POLR1A POLRMT PON3 POU6F2 PPL PPM1A PPP1R17 PPP4R3B PPP6R3 PRCC PRDM10 PRKAA1 PRKAB1 PRKCZ PRKD3 PRSS12 PRSS36 PRSS56 PRSS58 PTH2 PTH2R PTK2 PTP4A3 PTPDC1 PTPN22 PTPN9 PTPRC PTPRM PXDNL PXN PYGM QTRT2 RAB22A RAB28 RAB34 RAB41 RABGGTA RAD51 RAD51B RARG RASGEF1C RASGRF1 RB1CC1 RBM23 RBM24 RBM47 RDH12 RECK REG3A RER1 RERE RGS11 RIC1 RIMS1 RIMS4 RLBP1 RNASEH1 RND1 RNF144A RNF144B RNF169 ROCK2 RPGRIP1 RPN2 RPS13 RPS6KA4 RPS6KL1 RRM2B RRP12 RSPH14 RTP3 RUBCN RUNX2 RYR3 SAA2 SARAF SARM1 SATB1 SCAF4 SCN10A SCN4A SDK1 SEC14L5 SEC31B SEMA3A SEMA6C SERPINB5 SERPINC1 SESTD1 SETD7 SETX SH2B2 SH2D4A SHANK1 SHANK2 SHB SHF SHFL SHISAL1 SIAH2 SIRT3 SLC11A1 SLC11A2 SLC12A3 SLC12A7 SLC17A8 SLC22A11 SLC24A1 SLC2A3 SLC30A3 SLC35D1 SLC35F4 SLC38A12 SLC38A5 SLC38A6 SLC43A2 SLC66A3 SLC67A2 SLC6A18 SLC6A2 SLCO1B1 SLCO3A1 SLFN12 SLIT2 SLX4 SMAD7 SMARCA4 SMCHD1 SMCO2 SMG5 SMG6 SNAP47 SND1 SNED1 SNRPF SNX16 SNX6 SOD2 SORCS2 SORL1 SOS2 SOX30 SPEF2 SPHKAP SPIDR SPOCK3 SPPL2B SRRM2 SRSF1 SS18L1 SSH2 ST13 STARD9 STK31 STK4 STMND1 STN1 SVEP1 SYCP2L SYMPK SYNE1 SYNJ2 SYT7 TACC2 TAL2 TAPBPL TBC1D1 TBC1D32 TBCB TBKBP1 TBX2 TBX5 TCF20 TCF3 TEAD4 TEC TECPR1 TECPR2 TENT4B TFAP2C THBD THBS3 TIMM22 TLE1 TLE2 TLN2 TMC1 TMC5 TMED9 TMEM132E TMEM229A TMEM62 TMF1 TMOD1 TMOD4 TNFRSF10B TNFRSF10D TNS3 TOGARAM1 TOR1B TOX TP53 TP63 TRA2A TRAF2 TRHDE TRIM24 TRPM2 TRPM8 TSHZ3 TSLP TSPAN11 TTC39C TTC6 TTLL12 TTLL4 TTN TYROBP UBA3 UBE2J2 UBE2Q1 UBE3D UBIAD1 UBR1 UBXN11 UGGT1 UNC80 UNC93A UPK2 UROC1 USP31 USP34 USP37 USP6NL USP9X USPL1 VAT1L VAV2 VDAC1 VEZT VGLL4 VIL1 VNN2 VPS11 VPS13B VPS28 VPS33B VPS8 VPS9D1 VSIG4 VWA3A VWDE WASF2 WBP1 WDR43 WDR5B WDR87 WIZ WNK1 WNK2 XIRP2 XPR1 YEATS2 YTHDC2 ZAN ZBBX ZBTB10 ZBTB7C ZFAND2A ZFAT ZFTRAF1 ZMYM2 ZMYM3 ZNF185 ZNF219 ZNF382 ZNF467 ZNF485 ZNF529 ZNF630 ZNF648 ZNF674 ZNF777 ZNF793 ZNF880 ZSWIM4 ZXDC

Column: CNS-27-1483-s002.xls-non-silent_mutations_in_SGS_WES-Gene_refGene
Caption: (missense, nonsense, and splicing‐site changing) and 80 were indels in the coding regions (Data **S1**)  Data S1  Click here for additional data file
Genes (196): A1BG ABCB1 ADAM28 ADAM29 ADAMTS9 ADCY10 AGAP2 AGO3 AHNAK AK2 AMMECR1L ARAP3 ARHGEF4 ASAP2 B3GNT3 BEST1 BHLHE40 CALD1 CANT1 CAPRIN1 CARD18 CC2D1B CD1B CDK15 CFAP74 CFP CHD4 CLEC12A COL4A3 CPSF7 CTC1 CTTNBP2 CXXC1 CYTH3 DCX DGAT2L6 DGKZ DHX36 DLC1 DMXL1 DNAJC14 DNTTIP2 DYNC1H1 EFEMP2 ELAPOR1 EMILIN2 ENPP5 EPHB4 FGD1 FLNB FNDC3B FOSL1 FOXA2 GFI1 GPR158 GRM8 GTF3C4 GZMH HCN4 HK2 HOMEZ INPP4A ISM2 ITPKC IZUMO1 JMY KAT8 KCNC2 KIAA0513 KLB KMT2C KRT76 KRT82 KRT9 KSR2 LACRT LAMA1 LAMA2 LAMA5 LANCL1 LHX4 LMX1A LRFN2 LRRC23 LRRFIP1 LRRK1 MAGED2 MAP3K21 MDN1 MED24 MEX3D MTSS1 MUC16 MUC17 MYO15A MYO7B MYOM3 MYRFL MYT1 NASP NBEAL1 NBN NCBP3 NCOA2 NDUFS3 NEMF NF1 NLRP6 NOP9 NRXN3 NUP205 ODF2L OGDH OR1L1 OR2A12 OR2L3 OR5H1 P2RY12 PABPC1 PCDHB2 PCLO PDPR PDS5A PFKP PFN2 PIKFYVE PLCG1 PLIN1 PLXNA3 PPM1A PPP1R17 PRDM10 PTH2 PTPDC1 PTPRC PXDNL PXN RASGRF1 RBM47 RECK RER1 RIMS1 RNF169 RPN2 RPS13 RPS6KA4 RRM2B SARAF SATB1 SERPINC1 SHANK1 SIRT3 SLC11A1 SLC12A7 SLC2A3 SLC38A5 SLC6A2 SLFN12 SMCHD1 SPEF2 SPOCK3 SYMPK TAL2 TBX5 TLN2 TMC5 TMEM132E TP53 TP63 TRA2A TRPM8 TSLP TTC39C TTC6 TTLL12 TTN TYROBP UBE2Q1 UBXN11 UNC93A VDAC1 VGLL4 VNN2 VWDE WBP1 XIRP2 XPR1 ZMYM3 ZNF185 ZNF219 ZNF467 ZNF485 ZNF529 ZNF648 ZNF880 ZSWIM4
